Paper: PMC12281437
Source: Rummagene, which extracts columns of genes from supplementary tables. Genes are given as human symbols even where the study used another organism, and not in the table's order.

Column: mmc1.pdf-0-Figure1H; mmc3.pdf-38-Figure1H
Genes (28): PPP1R10 CHMP2A JUN IER3 NINJ1 CHMP4B IRF1 BAX GSDME CCNL1 NLRP1 IFI27 IL1A SGK1 CHMP6 CHMP4A CYCS BAG3 PPP1R15A IL1B IL18 PYCARD HMGB1 HSPA1A GADD45B GSDMD HSPA1B CASP4

Column: mmc1.pdf-1-DEDD2; mmc3.pdf-39-DEDD2
Genes (27): ZFP36 CITED2 RNF31 SOCS3 H2AC18 RIPK3 H2AC16 H2AC6 H2AC4 H2AC11 RHOB H2AC21 PYGM H2AC20 ADM KLF4 TNFAIP3 PYCARD UBC H2AC12 H2AC8 CDKN1A H2AC17 ATF3 H2AC13 NR4A1 H2AC14

Column: mmc1.pdf-2-RBCK1; mmc3.pdf-40-RBCK1
Genes (7): FADD MAP3K7 CASP6 CASP8 PSTPIP2 CASP1 RIPK1
